Paper: PMC10981831
Source: Rummagene, which extracts columns of genes from supplementary tables. Genes are given as human symbols even where the study used another organism, and not in the table's order.

Column: 12967_2024_5127_MOESM1_ESM.docx-1-Gene; 12967_2024_5127_MOESM1_ESM.docx-3-List_of_10_genes_in_MAOS
Genes (10): ATOH1 CXCL1 FABP4 INHBB LGALS4 MEGF6 NAT1 SCGB2A1 SERPINA1 TNFRSF11A

Column: 12967_2024_5127_MOESM1_ESM.docx-2-Gene; 12967_2024_5127_MOESM1_ESM.docx-3-List_of_11_genes_in_MAPS
Genes (11): CFHR4 CXCL11 F5 INHBB LGALS4 MEGF6 NAT1 S100A2 SERPINE1 SRPX VEGFA
